Source: Rummagene, which extracts columns of genes from supplementary tables. Genes are given as human symbols even where the study used another organism, and not in the table's order.

Genes (11): GAPDH, LDHA, LDHB, PDHA1, PDHA2, PDHB, PDK1, PDK2, PDK3, PDK4, PKM
Column: pone.0082860.s002.xlsx-Sheet1-Table_S1_The_primers_used_in_this_study
Caption: Invitrogen. The sequences of the primers and the full gene names are summarized in **Table S1**  The primers used in this study. (XLSX)  Click here for additional data file

Paper: PMC3871542
